Paper: PMC4289115 (part 10 of 16)
Source: Rummagene, which extracts columns of genes from supplementary tables. Genes are given as human symbols even where the study used another organism, and not in the table's order.

Column: NIHMS636733-supplement-1.xlsx-Supplementary_Table_7-Unnamed_375
Caption: We searched publically available databases, published reports, and our unpublished sequencing data (**Supplementary Table 1**)
Genes (26): DNAAF5 DOCK2 ELAVL1 ERCC3 H1-2 HDAC3 IFITM2 ITM2B LETM1 LSP1 MITF MRE11 MSH2 PHLDA1 PLAG1 PLBD1 RNASE4 RO60 SAT1 SIX1 SLC25A22 SLC25A5 SLC9A6 TCIRG1 TWSG1 ZNF226

Column: NIHMS636733-supplement-1.xlsx-Supplementary_Table_7-Unnamed_376
Caption: We searched publically available databases, published reports, and our unpublished sequencing data (**Supplementary Table 1**)
Genes (25): DOLPP1 ELF4 ERCC5 H2AC7 HDAC6 IFT57 ITPKB LIMD1 MAFB MKI67 MROH1 MRPL19 MST1R PI3 PLCB1 PLD1 RNF13 SC5D SLAMF6 SLC25A23 SLC9A6 SMAD4 TCN2 TSN ZBTB18

Column: NIHMS636733-supplement-1.xlsx-Supplementary_Table_7-Unnamed_377
Caption: We searched publically available databases, published reports, and our unpublished sequencing data (**Supplementary Table 1**)
Genes (25): CENPU DPH2 ELOVL5 ERH HERC1 HES6 HLA-B IGFBP7 ITPR1 MAFF MRPL3 PI4K2B PLCG1 PLEKHA7 RNF7 SCCPDH SLAMF8 SLC25A28 SMARCA1 SMCP STK26 TFB2M TSNAX U2SURP ZNF253

Column: NIHMS636733-supplement-1.xlsx-Supplementary_Table_7-Unnamed_378
Caption: We searched publically available databases, published reports, and our unpublished sequencing data (**Supplementary Table 1**)
Genes (24): AFDN DPM1 EMP3 ERICH1 H1-2 HERPUD1 HLA-E IGSF10 ITPR2 MSH2 MT2A PIDD1 PLEKHM3 PLOD1 ROBO1 SDC1 SLC10A1 SLC25A3 SMARCA2 SOD2 TFRC TTC33 UBE2W ZNF320

Column: NIHMS636733-supplement-1.xlsx-Supplementary_Table_7-Unnamed_379
Caption: We searched publically available databases, published reports, and our unpublished sequencing data (**Supplementary Table 1**)
Genes (24): DPT ENOPH1 ESPL1 GSAP HES1 HLA-F IKBIP ITPRIP MAML3 MND1 MSH6 MT3 PMM1 PMP22 ROPN1B SEC22B SKIC3 SLC25A31 SLC2A12 SMC1A SPG7 TIMM13 UBXN4 ZNF350

Column: NIHMS636733-supplement-1.xlsx-Supplementary_Table_7-Unnamed_380
Caption: We searched publically available databases, published reports, and our unpublished sequencing data (**Supplementary Table 1**)
Genes (24): DR1 ELP1 ENOSF1 ESR2 HIF1A HIVEP2 HMGB1 IVNS1ABP MANSC1 MNT MTA1 MTF1 PITPNC1 PNRC1 RPL10A SEL1L SLC25A32 SLC2A3 SNRNP200 SSBP1 TIMM17A TUBGCP3 UGT2A3 ZNF397

Column: NIHMS636733-supplement-1.xlsx-Supplementary_Table_7-Unnamed_381
Caption: We searched publically available databases, published reports, and our unpublished sequencing data (**Supplementary Table 1**)
Genes (25): DTYMK ENPP2 ETS1 HINT1 HIVEP3 HMGN2 IKZF1 JAG1 MAP1LC3B MNX1 MTAP MTF2 PLAGL1 PLPP5 POLG RPL11 SELENOM SLC25A36 SLC6A19 SNRPF STAR TIMM23 TWF1 UGT8 ZNF614

Column: NIHMS636733-supplement-1.xlsx-Supplementary_Table_7-Unnamed_382
Caption: We searched publically available databases, published reports, and our unpublished sequencing data (**Supplementary Table 1**)
Genes (25): DUSP11 ENSA ETV6 H2AC6 HMGB1 HMGN4 IL17D JAK1 MAP2K5 MORF4L2 MTDH MTHFD1 PLEK2 PLPP6 PPARA RPL13 SERHL2 SLC25A37 SNRPG SNX8 STARD3 TIMM44 TWSG1 USO1 ZNF615

Column: NIHMS636733-supplement-1.xlsx-Supplementary_Table_7-Unnamed_383
Caption: We searched publically available databases, published reports, and our unpublished sequencing data (**Supplementary Table 1**)
Genes (25): DUT EPB41 EWSR1 H2AC7 HMGN3 HNMT IL18R1 KDM7A MAP7 MRI1 MTERF1 MTOR PLSCR1 PPARD PPFIBP2 RPL14 SFMBT2 SLC25A38 SNTB2 SORBS2 SUCLA2 TIMM8A U2SURP USP1 ZNF626

Column: NIHMS636733-supplement-1.xlsx-Supplementary_Table_7-Unnamed_384
Caption: We searched publically available databases, published reports, and our unpublished sequencing data (**Supplementary Table 1**)
Genes (25): DUX1 EPOR EXOG H2AC11 HMGN5 HNRNPF IL6R JMJD8 MAPK1 MRPL19 MTF2 MYBBP1A PLTP PPDPF PPM1L RPL15 SGMS2 SLC25A4 SNX4 SP5 SUCLG1 TIMM8B UBA3 USP16 ZNF770

Column: NIHMS636733-supplement-1.xlsx-Supplementary_Table_7-Unnamed_385
Caption: We searched publically available databases, published reports, and our unpublished sequencing data (**Supplementary Table 1**)
Genes (24): AJUBA E2F1 EPS15 EXOSC10 H2AC13 HMOX2 HNRNPH2 ILF3 MRPS18B MTHFD2 MYCBP PMS1 PPIE PRAME RPL18A SGSM1 SLC25A40 SNX7 SPOCD1 SUPV3L1 TINAGL1 UBE2A USP18 ZNF780B

Column: NIHMS636733-supplement-1.xlsx-Supplementary_Table_7-Unnamed_386
Caption: We searched publically available databases, published reports, and our unpublished sequencing data (**Supplementary Table 1**)
Genes (25): E2F3 ERBIN EXOSC2 H2AC14 HNRNPL IMP3 JPT1 KAT2B LRRC40 MBD6 MRPS2 MTX2 NAA38 POLD3 PPIG PRDM4 RPL22 SGSM2 SLC25A5 SORL1 SQSTM1 SURF1 TMEM41B UBE2G1 USP37

Column: NIHMS636733-supplement-1.xlsx-Supplementary_Table_7-Unnamed_387
Caption: We searched publically available databases, published reports, and our unpublished sequencing data (**Supplementary Table 1**)
Genes (24): E2F4 ERCC8 EXOSC8 H2AC15 HOXC4 IMP4 KCNE3 LRRC41 MBNL2 MSH2 MYBL2 NACA POSTN PPP1R7 PREX1 RPL23 SH3BGRL SLC30A9 SP100 SRSF11 TAT TMEM45A UBL3 VASH2

Column: NIHMS636733-supplement-1.xlsx-Supplementary_Table_7-Unnamed_388
Caption: We searched publically available databases, published reports, and our unpublished sequencing data (**Supplementary Table 1**)
Genes (25): E2F5 ERGIC3 EYA4 H2AC17 HNRNPA1L2 HPRT1 INF2 KDM6A LRRC42 MCL1 MUC1 MYBPH NAGA POU2F2 PPP3CA PRICKLE2 RPL24 SH3BP4 SLC9A6 SQLE ST6GALNAC4 TBCB TMX2 UBQLN2 VPS35

Column: NIHMS636733-supplement-1.xlsx-Supplementary_Table_7-Unnamed_389
Caption: We searched publically available databases, published reports, and our unpublished sequencing data (**Supplementary Table 1**)
Genes (24): EBNA1BP2 ETF1 EZH2 HNRNPC HSBP1 INSIG1 KDM6B LRRC47 MDM4 MYC MYCBP2 NAGPA PPBP PPP4R2 PRMT9 RPL28 SH3D19 SMCP SRF STK17B TFAM TNNI3 UBR2 VWDE

Column: NIHMS636733-supplement-1.xlsx-Supplementary_Table_7-Unnamed_390
Caption: We searched publically available databases, published reports, and our unpublished sequencing data (**Supplementary Table 1**)
Genes (24): ECD ETFA F2RL3 HNRNPD HSPA1L IPMK KHSRP LRRN1 ME1 MYO1A MZF1 NBR1 PPIL3 PRDX2 PRODH RPL29 SHANK2 SNCA SRI STXBP6 TFB1M TOMM40 UFSP2 WASL

Column: NIHMS636733-supplement-1.xlsx-Supplementary_Table_7-Unnamed_391
Caption: We searched publically available databases, published reports, and our unpublished sequencing data (**Supplementary Table 1**)
Genes (23): ECE2 ETFDH FABP5 HNRNPDL HSPA8 IPO4 LRTOMT MED17 NAA10 NAB1 PREX1 PRIM2 PROM2 PUM3 RPL3 SIM2 SOD2 SRSF1 SV2C TIMM10 TPI1 UNC50 WDFY1

Column: NIHMS636733-supplement-1.xlsx-Supplementary_Table_7-Unnamed_392
Caption: We searched publically available databases, published reports, and our unpublished sequencing data (**Supplementary Table 1**)
Genes (23): EDEM1 ETNK1 FAM120A GARRE1 HOMER1 IPO7 LSM10 MEF2A NACA NASP NCAPG PRIM1 PRKAG2 PRPS1 RPL31 SLC11A2 SPG7 SRSF11 SYNE1 TIMM13 TRAK2 UPF2 WDR3

Column: NIHMS636733-supplement-1.xlsx-Supplementary_Table_7-Unnamed_393
Caption: We searched publically available databases, published reports, and our unpublished sequencing data (**Supplementary Table 1**)
Genes (25): ATOSA EED ETS2 FAM53B H2BC9 HOXD13 HSPG2 IRX3 LSM3 METTL4 NAE1 NBPF14 NCBP1 PRKAR1A PRKD3 PRR15L RPL32 SLC12A2 SSB SSBP1 SYT17 TIMM17A TSC2 UPF3A WDR72

Column: NIHMS636733-supplement-1.xlsx-Supplementary_Table_7-Unnamed_394
Caption: We searched publically available databases, published reports, and our unpublished sequencing data (**Supplementary Table 1**)
Genes (24): EEF1A1 EXOC5 HPDL HTR6 ISCA1 LUZP1 NAP1L1 NCAPD2 NCBP2 PRKAR2A PRKDC PRRT3 RIPOR2 RPL35A SLC20A1 STAR STARD7 SYTL1 TIMM17B TMT1A TSPAN12 UPF3B VIRMA XAF1

Column: NIHMS636733-supplement-1.xlsx-Supplementary_Table_7-Unnamed_395
Caption: We searched publically available databases, published reports, and our unpublished sequencing data (**Supplementary Table 1**)
Genes (25): EEF1B2 F11R FAM76A H2BC11 HUWE1 ISG20L2 KIF1B LYAR MAP3K20 MFSD6 NAP1L4 NCAPD3 NUCLEOLIN PLAAT1 PRKD1 PRPS2 PRTFDC1 RPL36AL SLC25A16 STARD3 STAU1 TFAP2C TIMM22 TTC1 UQCRC2

Column: NIHMS636733-supplement-1.xlsx-Supplementary_Table_7-Unnamed_396
Caption: We searched publically available databases, published reports, and our unpublished sequencing data (**Supplementary Table 1**)
Genes (25): EEF1E1 EMC2 F2R FANCI H2BC14 HYAL1 ITGA4 KIF21B LYPLA2 MFSD8 NASP NCAPH NDUFA1 PRODH2 PRR11 PSAT1 RIDA RPL5 SLC41A2 STEAP1 SUCLG1 TFPI TIMM23 USP1 ZBED6

Column: NIHMS636733-supplement-1.xlsx-Supplementary_Table_7-Unnamed_397
Caption: We searched publically available databases, published reports, and our unpublished sequencing data (**Supplementary Table 1**)
Genes (23): EEF1G F2RL1 FANCL H2BC15 HS3ST3A1 IARS1 KANK1 KIF9 LZIC NAT1 NCOA3 NDUFA2 PRRC2B PRRC2C PSEN1 SLC44A2 STK3 SUPV3L1 TFRC TIMM44 TUFM USP9X ZBTB10

Column: NIHMS636733-supplement-1.xlsx-Supplementary_Table_7-Unnamed_398
Caption: We searched publically available databases, published reports, and our unpublished sequencing data (**Supplementary Table 1**)
Genes (23): EEF2 FADS1 FAS H2BC17 HS3ST3B1 IDH3G KBTBD6 KLF10 MACF1 NBN NCOA5 NDUFA6 PRRT2 PRUNE1 PSMB8 SLC4A11 STRN3 SURF1 THAP10 TIMM8A TWF2 USP9Y ZC3HAV1L

Column: NIHMS636733-supplement-1.xlsx-Supplementary_Table_7-Unnamed_399
Caption: We searched publically available databases, published reports, and our unpublished sequencing data (**Supplementary Table 1**)
Genes (23): EFCAB11 FADS2 FASLG H4C2 HSP90AA1 IFI30 KCTD12 KLF4 MAD2L2 NCS1 NDUFB1 PRRX1 PSD4 PSTPIP2 RPS27A SLC9A1 STT3A TAT THBS1 TIMM8B TXN2 UTP14C ZFAND6

Column: NIHMS636733-supplement-1.xlsx-Supplementary_Table_7-Unnamed_400
Caption: We searched publically available databases, published reports, and our unpublished sequencing data (**Supplementary Table 1**)
Genes (24): EFNA3 FAM117A FBL H4C4 HSPA4L IFI6 KLF9 MAEA NCAPD2 NDC80 NDUFB2 OGA PRSS3 PSIP1 PTGFRN RPS5 SMAP2 STX6 TBCB TIAM1 TIMM9 TYMP UVRAG ZFY

Column: NIHMS636733-supplement-1.xlsx-Supplementary_Table_7-Unnamed_401
Caption: We searched publically available databases, published reports, and our unpublished sequencing data (**Supplementary Table 1**)
Genes (25): CFAP97 EFNB1 FBLN1 H4C5 HSPB1 IFITM1 KLHL2 MAN1C1 MICAL2 NCBP1 NDE1 NDUFB3 PRTFDC1 PSMC5 PTK6 RPS8 SMYD3 STX7 SUPT20H TFAM TJP3 TK1 UBC VBP1 ZMAT3

Column: NIHMS636733-supplement-1.xlsx-Supplementary_Table_7-Unnamed_402
Caption: We searched publically available databases, published reports, and our unpublished sequencing data (**Supplementary Table 1**)
Genes (25): EIF1AX FBXL4 H4C13 HACD2 HSPBP1 IFITM2 KLHL24 MANEAL MID1IP1 NCBP2 NDUFB4 NEIL3 PSIP1 PSMF1 RPS9 SANBR SINHCAF SOCS6 STXBP3 TFB1M TK2 TM7SF3 UBE2B VPS13C ZMYM2

Column: NIHMS636733-supplement-1.xlsx-Supplementary_Table_7-Unnamed_403
Caption: We searched publically available databases, published reports, and our unpublished sequencing data (**Supplementary Table 1**)
Genes (25): EIF1AY FCER2 H2AC18 HSPD1 IFITM3 KIF20B KLHL5 MAP7D1 MIER3 NCK1 NDUFB5 NEK2 PSMB8 PSPH PTPN13 RIPOR2 RPSA SPAG1 SUGP2 TFB2M TMEM156 TOMM20 ULK1 VPS26A ZNF22

Column: NIHMS636733-supplement-1.xlsx-Supplementary_Table_7-Unnamed_404
Caption: We searched publically available databases, published reports, and our unpublished sequencing data (**Supplementary Table 1**)
Genes (23): EIF2B5 FAM8A1 FCGR2B H2BC21 HSPE1 IFRD1 KITLG KRCC1 NDUFB6 NFE2L2 NUCLEOLIN PSMC3IP PTBP1 PTPN14 RRAGD SPIRE1 SUMO1 TIMM10 TMEM171 TOMM22 UNC119B VPS45 ZNF277

Column: NIHMS636733-supplement-1.xlsx-Supplementary_Table_7-Unnamed_405
Caption: We searched publically available databases, published reports, and our unpublished sequencing data (**Supplementary Table 1**)
Genes (25): EIF2S1 FANCF FCHO1 H4C14 HSPH1 IGF1R KLHL42 KSR1 MARCKSL1 MLLT11 NDC80 NDUFS1 NFIA PSME2 PTPN18 PTPRJ RSL1D1 SPRED1 SVIL TIMM13 TNFAIP6 TOMM34 UNG WDFY3 ZNF567

Column: NIHMS636733-supplement-1.xlsx-Supplementary_Table_7-Unnamed_406
Caption: We searched publically available databases, published reports, and our unpublished sequencing data (**Supplementary Table 1**)
Genes (25): EIF2S2 FARS2 FCHSD2 HLA-DPB1 IDH3A IGFBP2 KLHL18 KTI12 MAST2 MLST8 NDUFB3 NDUFS6 NECTIN4 NFIC PTGS2 PTPN6 RSL24D1 SPRED2 SYPL1 TIMM17A TNFRSF10D TOMM40 UPP1 WDR11 ZNF652

Column: NIHMS636733-supplement-1.xlsx-Supplementary_Table_7-Unnamed_407
Caption: We searched publically available databases, published reports, and our unpublished sequencing data (**Supplementary Table 1**)
Genes (25): EIF2S3 FAS FGF18 HLA-DRB3 IDH3B IGL KLHL23 LACC1 ME3 MOB3C NDUFV1 NDUFV2 NIPBL PTMA PTPRA QKI RYBP SKIC8 SQOR TACC1 TIMM17B TNFRSF14 TOMM70 UQCR10 ZNF678

Column: NIHMS636733-supplement-1.xlsx-Supplementary_Table_7-Unnamed_408
Caption: We searched publically available databases, published reports, and our unpublished sequencing data (**Supplementary Table 1**)
Genes (24): EIF3B FASN FGF4 HLA-F IFITM2 IL10RB KPNA5 LETMD1 MEAF6 NF1 NFAT5 NKTR PTN PYGL RAB11FIP5 RYR1 ST3GAL1 TARBP1 TIMM22 TNFSF9 TONSL UQCRB WSB1 ZNF804A

Column: NIHMS636733-supplement-1.xlsx-Supplementary_Table_7-Unnamed_409
Caption: We searched publically available databases, published reports, and our unpublished sequencing data (**Supplementary Table 1**)
Genes (25): EIF3D FBXO7 FGF6 HMBS IFRD2 IL13 L3MBTL2 LGALS1 MED17 MORF4L2 NFATC2IP NFKBIB NLRP2 PTP4A2 RAB11FIP3 RAB1A SAMM50 ST3GAL4 TBL2 TIMM23 TNP2 TRAP1 UQCRC1 XPA ZPLD1

Column: NIHMS636733-supplement-1.xlsx-Supplementary_Table_7-Unnamed_410
Caption: We searched publically available databases, published reports, and our unpublished sequencing data (**Supplementary Table 1**)
Genes (24): EIF3E FBXW2 FGF8 HACD3 HMG20A IFT57 IL1R1 LAPTM4B LIMK2 MED18 NFS1 NFYB NMB PALS1 RAB20 RAB3GAP1 SATB1 STK38L TBXA2R TIMM44 TOR1AIP2 TSFM UROD XPO1

Column: NIHMS636733-supplement-1.xlsx-Supplementary_Table_7-Unnamed_411
Caption: We searched publically available databases, published reports, and our unpublished sequencing data (**Supplementary Table 1**)
Genes (24): EIF3F FCGR2A FLI1 HMGA1 IGFBP7 IL27RA LARP4 LIN7A MED28 MR1 NGB NGDN NNMT PTX3 RAB27B RAB5B SCAMP1 STOM TCEAL1 TIMM8A TOX TSPO USP2 XRCC5

Column: NIHMS636733-supplement-1.xlsx-Supplementary_Table_7-Unnamed_412
Caption: We searched publically available databases, published reports, and our unpublished sequencing data (**Supplementary Table 1**)
Genes (24): EIF3H FDFT1 FLT1 HMGN2 IGSF10 ILF2 LAS1L MED8 MSRB2 NHP2 NME1 NPAT QPCT RAB2A RAD50 SCAP STRN3 SYNE3 TCERG1 TIMM8B TP53INP1 TST USP8 YPEL5

Column: NIHMS636733-supplement-1.xlsx-Supplementary_Table_7-Unnamed_413
Caption: We searched publically available databases, published reports, and our unpublished sequencing data (**Supplementary Table 1**)
Genes (23): EEF1AKMT2 EIF3I FDPS FLT3 HMMR IKBIP ILF3 LDHA LLGL2 MTHFD2 NME1 NOL7 NR3C1 RAB27A RAD18 RANBP9 SCARB2 STX12 TCFL5 TIMM9 TUFM VAMP8 YTHDC1

Column: NIHMS636733-supplement-1.xlsx-Supplementary_Table_7-Unnamed_414
Caption: We searched publically available databases, published reports, and our unpublished sequencing data (**Supplementary Table 1**)
Genes (24): EIF3K ELP1 FECH FMNL1 HMOX1 IMPDH1 LDLRAD3 LMBRD2 METTL6 MTMR6 NMT1 NPRL2 NSUN3 RAB27B RAD23B RBFA SDC4 SWAP70 TERF1 TK2 TPCN1 TXN VDAC3 YTHDC2

Column: NIHMS636733-supplement-1.xlsx-Supplementary_Table_7-Unnamed_415
Caption: We searched publically available databases, published reports, and our unpublished sequencing data (**Supplementary Table 1**)
Genes (24): EIF3M FEM1B FNBP4 HNRNPA1 IKZF1 INPP5B LGALS12 LMO4 MFN2 MUTYH NOLC1 NR1D1 NT5DC1 RAB31 RAI2 RBM10 SEC11A SYCP2 TFAP4 TNFSF10 TPM3 TXN2 VEGFA ZC3H13

Column: NIHMS636733-supplement-1.xlsx-Supplementary_Table_7-Unnamed_416
Caption: We searched publically available databases, published reports, and our unpublished sequencing data (**Supplementary Table 1**)
Genes (24): EIF4A1 FEZ2 FOXD1 HNRNPA2B1 IKZF5 INSIG1 LGALS14 LNPEP MXD1 NONO NR6A1 NUCKS1 RAB38 RAP1GAP2 RBM19 SEC14L5 SLC75A1 SYNJ2 TGDS TOMM20 TPPP2 TXNRD2 VIPR1 ZC3H15

Column: NIHMS636733-supplement-1.xlsx-Supplementary_Table_7-Unnamed_417
Caption: We searched publically available databases, published reports, and our unpublished sequencing data (**Supplementary Table 1**)
Genes (22): EIF4A3 FH FOXE1 HNRNPUL1 IL17D IPO7 LGALS9 MIB2 MYL12A NOP14 NUBP1 NUDT13 RANBP1 RAPGEF2 RBM5 SEC62 TACC1 TGFBR2 TOMM22 UCP1 VPS13B ZC3H7A

Column: NIHMS636733-supplement-1.xlsx-Supplementary_Table_7-Unnamed_418
Caption: We searched publically available databases, published reports, and our unpublished sequencing data (**Supplementary Table 1**)
Genes (21): EIF4B FHL2 FOXM1 HNRNPDL IL6R IPPK MICU1 MYO1B NOP16 NUBP2 NUDT4 RASD1 RCBTB2 SECISBP2L SKIC8 TACSTD2 TJP2 TOMM34 TRA2A UCP2 ZCCHC10

Column: NIHMS636733-supplement-1.xlsx-Supplementary_Table_7-Unnamed_419
Caption: We searched publically available databases, published reports, and our unpublished sequencing data (**Supplementary Table 1**)
Genes (22): EIF4E2 FKBP1B FRG1 HOOK2 ILF3 IRAK1 LLPH MIER1 MYO1G NOP2 NUDT6 NUF2 RASGEF1A RASL12 RCE1 SEMA6A TBC1D13 TLK2 TOMM40 UCP3 ZDHHC17 ZFAND5

Column: NIHMS636733-supplement-1.xlsx-Supplementary_Table_7-Unnamed_420
Caption: We searched publically available databases, published reports, and our unpublished sequencing data (**Supplementary Table 1**)
Genes (22): EIF4H FKBP3 FSCN2 HOXD13 IMP3 IRAK3 MIIP MYO5A NOP56 NUFIP1 NUP160 RASL11B RBBP4 RDX SERBP1 TBC1D15 TM9SF2 TOMM70 TRIM22 UQCR11 ZDHHC6 ZNF33B

Column: NIHMS636733-supplement-1.xlsx-Supplementary_Table_7-Unnamed_421
Caption: We searched publically available databases, published reports, and our unpublished sequencing data (**Supplementary Table 1**)
Genes (22): EIF5 FKBP4 FTSJ1 HOXD3 IMP4 IRX4 MICOS10 MZF1 NOX1 NUP153 NUP37 RASSF5 RBBP7 RECQL SERP1 TBC1D30 TMEM187 TONSL TRIM8 UQCRB ZFAND6 ZNF589

Column: NIHMS636733-supplement-1.xlsx-Supplementary_Table_7-Unnamed_422
Caption: We searched publically available databases, published reports, and our unpublished sequencing data (**Supplementary Table 1**)
Genes (21): EIF5AL1 FAM234A FKBP5 FUBP1 INF2 MINPP1 N4BP1 NPM1 NUP43 NUP54 RBBP8 RBKS RECQL4 RIDA RXYLT1 SERPINB6 TC2N TP53 TRPM5 UQCRC1 ZFC3H1

Column: NIHMS636733-supplement-1.xlsx-Supplementary_Table_7-Unnamed_423
Caption: We searched publically available databases, published reports, and our unpublished sequencing data (**Supplementary Table 1**)
Genes (20): EIF5B FLII FUS HS3ST2 INSIG1 ITGA11 N4BP2L2 NPM3 NUP62 NUP98 RBCK1 RBMS1 RGP1 SERPINB9 TCF4 TMX1 TP53AIP1 TSC22D1 UQCRC2 ZMYND11

Column: NIHMS636733-supplement-1.xlsx-Supplementary_Table_7-Unnamed_424
Caption: We searched publically available databases, published reports, and our unpublished sequencing data (**Supplementary Table 1**)
Genes (21): ELAC2 FLNA FXN HSD11B2 IPMK ITGA2 MKI67 NAGK NR1I2 NUP88 NUSAP1 RBM39 RCAN1 RHEB SERPINI1 THBS1 TNC TPO TSC22D3 UQCRFS1 ZNF302

Column: NIHMS636733-supplement-1.xlsx-Supplementary_Table_7-Unnamed_425
Caption: We searched publically available databases, published reports, and our unpublished sequencing data (**Supplementary Table 1**)
Genes (20): ELAVL1 FLOT2 G3BP1 HSF2BP IPO4 ITGA5 MKNK1 NAMPT NRL NXT1 ODF2 RDH10 RIC8B SETD2 THOC2 TNFRSF1A TSFM TSGA10 UQCRH ZNF415

Column: NIHMS636733-supplement-1.xlsx-Supplementary_Table_7-Unnamed_426
Caption: We searched publically available databases, published reports, and our unpublished sequencing data (**Supplementary Table 1**)
Genes (19): ELF1 FNTA GAK IPO7 ITGB7 MKRN2 NASP NSA2 OAZ1 OGT REXO2 RFC2 RNF123 SIK1 TIMP2 TOMM20 TSPO TTC39A UROS

Column: NIHMS636733-supplement-1.xlsx-Supplementary_Table_7-Unnamed_427
Caption: We searched publically available databases, published reports, and our unpublished sequencing data (**Supplementary Table 1**)
Genes (20): ELOVL5 FOXK2 GALNT2 HSP90B1 IRX3 ITIH3 MLH1 NBR1 NSL1 OCIAD1 OLR1 RFC4 RFTN1 RNF41 SIRPA TIMP3 TOP2A TST TXNIP VDAC2

Column: NIHMS636733-supplement-1.xlsx-Supplementary_Table_7-Unnamed_428
Caption: We searched publically available databases, published reports, and our unpublished sequencing data (**Supplementary Table 1**)
Genes (19): ARHGEF28 ENO1 FOXN3 GAPDH HSPA14 ISCA1 ITM2B KMT2A NUDT1 ORC1 PA2G4 RFTN2 RNGTT SLC16A1 TJP2 TOP2B TUFM UBE2F VDAC3

Column: NIHMS636733-supplement-1.xlsx-Supplementary_Table_7-Unnamed_429
Caption: We searched publically available databases, published reports, and our unpublished sequencing data (**Supplementary Table 1**)
Genes (20): ENOX2 FOXO3 GATA6 HSPA4 ISG20L2 JUNB MMACHC NCEH1 NUFIP1 ORC3 PARG RFWD3 RHOF RORA SLC25A36 SLC9D1 TOPORS TXN2 UBE2H WARS2

Column: NIHMS636733-supplement-1.xlsx-Supplementary_Table_7-Unnamed_430
Caption: We searched publically available databases, published reports, and our unpublished sequencing data (**Supplementary Table 1**)
Genes (20): ENSA FRG1 GATAD1 HSPA8 ISOC2 KCTD20 LPCAT1 MOB3C NUP153 ORMDL1 PCF11 RGS17 RICTOR RPGR SLC25A38 TMEM135 TOR1A TXNRD2 UBR5 ZNF33B

Column: NIHMS636733-supplement-1.xlsx-Supplementary_Table_7-Unnamed_431
Caption: We searched publically available databases, published reports, and our unpublished sequencing data (**Supplementary Table 1**)
Genes (20): EP400 FSCN1 GCGR HSPA9 ITGA4 LPCAT2 MORN4 NCOA1 NUP160 OSBPL6 PCM1 POGLUT3 RGS5 RIN2 RSL1D1 SLC25A6 TP53BP1 TYMP UCP2 VMA12

Column: NIHMS636733-supplement-1.xlsx-Supplementary_Table_7-Unnamed_432
Caption: We searched publically available databases, published reports, and our unpublished sequencing data (**Supplementary Table 1**)
Genes (20): EPB41 GCH1 HSPD1 ITM2A KDELR1 LRG1 MRE11 MRM2 NCOA3 NUP205 OSGIN2 PCMT1 RHOBTB3 RND1 RTEL1 SLC35A3 TMEM41A TP63 UCP1 UNC13D

Column: NIHMS636733-supplement-1.xlsx-Supplementary_Table_7-Unnamed_433
Caption: We searched publically available databases, published reports, and our unpublished sequencing data (**Supplementary Table 1**)
Genes (20): EPHA5 GDI2 HSPE1 JMJD8 KDM1A LRP3 MRFAP1 NDE1 NUP210 PAK1IP1 PCNA RHOF RND3 RTN1 SLC35A5 TIMM10B TMEM41B TPR UCP2 VNN1

Column: NIHMS636733-supplement-1.xlsx-Supplementary_Table_7-Unnamed_434
Caption: We searched publically available databases, published reports, and our unpublished sequencing data (**Supplementary Table 1**)
Genes (20): EPM2A FXN GEMIN2 ICAM1 KANK1 LRPPRC MRFAP1L1 NDUFC1 NUP62 PANK2 PCNP RIF1 RNF10 RXRB SLC35D2 SPIDR TMEM45B TPST2 UCP3 VRK3

Column: NIHMS636733-supplement-1.xlsx-Supplementary_Table_7-Unnamed_435
Caption: We searched publically available databases, published reports, and our unpublished sequencing data (**Supplementary Table 1**)
Genes (19): EPRS1 FZD7 GHRH ID2 KBTBD6 KIAA0319L MRPL43 NRROS NUP88 PASK PCYT1A RIPK2 RNF103 SAMD9 SLC39A6 TMEM50B TPX2 UQCR11 WDR59

Column: NIHMS636733-supplement-1.xlsx-Supplementary_Table_7-Unnamed_436
Caption: We searched publically available databases, published reports, and our unpublished sequencing data (**Supplementary Table 1**)
Genes (19): ERAL1 G3BP1 GINS1 ID3 KCTD12 LRRC34 MACO1 MRPL48 NEDD4 NUTF2 PBK PDCD10 PYM1 RMI1 RNF144B SAP18 SLC3A1 TRA2B UQCRB

Column: NIHMS636733-supplement-1.xlsx-Supplementary_Table_7-Unnamed_437
Caption: We searched publically available databases, published reports, and our unpublished sequencing data (**Supplementary Table 1**)
Genes (20): ERCC3 G3BP2 GIP IDH3B KHSRP LSM4 MRPS16 MTCL2 NEK1 ODC1 PCF11 PDE4C RNASEH2A RNF207 SASH1 SLC41A3 TMEM59 TRIM13 UQCRC1 WIPI1

Column: NIHMS636733-supplement-1.xlsx-Supplementary_Table_7-Unnamed_438
Caption: We searched publically available databases, published reports, and our unpublished sequencing data (**Supplementary Table 1**)
Genes (20): ERCC6 GALC GIT2 IER2 KIAA2013 LSM7 MRPS25 NFAT5 OGG1 PCNA PDE6D PUM3 RNASET2 ROCK2 SCRIB SLC6A15 TMEM87B TRIM23 UQCRC2 WNT9A

Column: NIHMS636733-supplement-1.xlsx-Supplementary_Table_7-Unnamed_439
Caption: We searched publically available databases, published reports, and our unpublished sequencing data (**Supplementary Table 1**)
Genes (19): ERH GALNT1 GJA8 IER5 KIF11 MTF1 NAA38 NFE2L1 OIP5 PDGFA PDK1 RNF138 RORC SDHA SLC7A8 TMF1 TRIM38 UQCRFS1 YPEL2

Column: NIHMS636733-supplement-1.xlsx-Supplementary_Table_7-Unnamed_440
Caption: We searched publically available databases, published reports, and our unpublished sequencing data (**Supplementary Table 1**)
Genes (20): ERI2 GALNT2 GJB5 IFI30 KPNA1 LSP1 MTG1 NFIL3 NHERF1 ORC5 PDK2 PDXP RNF168 RPRM SEC22B TMPRSS2 TRIM44 UQCRH VIRMA YPEL5

Column: NIHMS636733-supplement-1.xlsx-Supplementary_Table_7-Unnamed_441
Caption: We searched publically available databases, published reports, and our unpublished sequencing data (**Supplementary Table 1**)
Genes (21): CFAP97 ERICH1 GAR1 GLE1 IFNAR1 JADE2 KPNB1 LPIN2 LTV1 MTHFR NHLRC3 OXA1L PDK3 RPA1 RPS6KC1 SEMA3A SMARCA1 TMTC3 TRIP12 VAV1 ZBED2

Column: NIHMS636733-supplement-1.xlsx-Supplementary_Table_7-Unnamed_442
Caption: We searched publically available databases, published reports, and our unpublished sequencing data (**Supplementary Table 1**)
Genes (20): ERP29 GLRA3 IFNGR1 KIF20B KRT14 LPL LUC7L MTMR14 NHSL1 OXSR1 PER1 PIF1 RPA3 RSAD2 SEMA4F SMARCC1 TNFAIP1 TRIP13 VDAC2 ZBP1

Column: NIHMS636733-supplement-1.xlsx-Supplementary_Table_7-Unnamed_443
Caption: We searched publically available databases, published reports, and our unpublished sequencing data (**Supplementary Table 1**)
Genes (20): ESPL1 GART GATB GMFG IFRD2 KIF9 KRT17 LPP LUC7L3 MTMR2 NINJ1 PA2G4 PIK3CD RO60 RPL37A RTP4 SNAP23 TNFRSF10B VDAC3 ZBTB20

Column: NIHMS636733-supplement-1.xlsx-Supplementary_Table_7-Unnamed_444
Caption: We searched publically available databases, published reports, and our unpublished sequencing data (**Supplementary Table 1**)
Genes (21): ESR2 GAS2 GNA13 IGBP1 IRAG2 KITLG KRT5 LY6E MSRB1 MTOR NKIRAS2 PABPC1 PEX11B PKMYT1 RRM1 S100A14 SNCA TRAF5 TSNAX WARS2 ZFP36L1

Column: NIHMS636733-supplement-1.xlsx-Supplementary_Table_7-Unnamed_445
Caption: We searched publically available databases, published reports, and our unpublished sequencing data (**Supplementary Table 1**)
Genes (20): ETF1 GATA1 GNAO1 KLHL18 KRT7 LRP10 LYAR MUL1 NOL10 PAFAH1B3 PEX16 PKNOX1 RRM2 S100P SERGEF SNRK TRAFD1 TUBGCP2 YARS2 ZMAT3

Column: NIHMS636733-supplement-1.xlsx-Supplementary_Table_7-Unnamed_446
Caption: We searched publically available databases, published reports, and our unpublished sequencing data (**Supplementary Table 1**)
Genes (21): ETFA GATA2 GNAQ IL11RA KLHL23 KRTAP5-9 LRPPRC LYRM2 MYCL NPHP3 PAICS PEX3 PLCXD1 S100PBP SAMD4A SERPIND1 SOBP TRAK1 TUSC2 YME1L1 ZMYND10

Column: NIHMS636733-supplement-1.xlsx-Supplementary_Table_7-Unnamed_447
Caption: We searched publically available databases, published reports, and our unpublished sequencing data (**Supplementary Table 1**)
Genes (20): EWSR1 GNAT1 IL13 KPNA5 LAPTM4A LRRC37A2 LYST MYRIP NIPSNAP2 PARG PEX6 PLIN3 SAC3D1 SAR1B SGSM3 SORBS1 TRAM2 TYMS YWHAE ZNF155

Column: NIHMS636733-supplement-1.xlsx-Supplementary_Table_7-Unnamed_448
Caption: We searched publically available databases, published reports, and our unpublished sequencing data (**Supplementary Table 1**)
Genes (21): EXO1 GBE1 IL17C KTI12 LDHA LSS MAD2L1 MYSM1 NQO1 PARP1 PFKFB4 PLK1 RACK1 SAMHD1 SASH1 SHMT2 SOS2 TRIB3 UBA2 ZNF264 ZNF33B

Column: NIHMS636733-supplement-1.xlsx-Supplementary_Table_7-Unnamed_449
Caption: We searched publically available databases, published reports, and our unpublished sequencing data (**Supplementary Table 1**)
Genes (20): EXOG GCDH GNB3 IL2 L3MBTL2 LFNG LYZ MANEA NAALAD2 NR3C1 PARP2 PFN1 PLK2 SAT1 SCG5 SIRT3 SOX9 TRIM42 UBE2C ZNF286A

Column: NIHMS636733-supplement-1.xlsx-Supplementary_Table_7-Unnamed_450
Caption: We searched publically available databases, published reports, and our unpublished sequencing data (**Supplementary Table 1**)
Genes (19): EXOSC10 GCLC GNL2 ILK LAPTM4B LGMN MAFB MANSC1 NADK NRDC PHB2 PNN SCARA3 SDC3 SIX2 SPAG16 TRIM62 UBE2D3 ZNF396

Column: NIHMS636733-supplement-1.xlsx-Supplementary_Table_7-Unnamed_451
Caption: We searched publically available databases, published reports, and our unpublished sequencing data (**Supplementary Table 1**)
Genes (20): EXOSC7 GCLM GOSR1 IMPA2 LARP4 LHB MAFF MAP2K3 NARS2 NRP1 PAX2 PIAS1 POC1A SCCPDH SEL1L3 SKAP2 SPIN1 TSPAN1 UBE2N ZNF451
